Paper: PMC6319622
Gene lists read by software from the paper's tables and supplementary files (Rummagene). Names were converted to human gene symbols, whatever the organism studied; row order is not kept.

Column: v1.xml-Table_2-Unnamed_0
Genes (8): IL7 TNFSF10 EGF IL5 CCL17 CX3CL1 CCL11 CCL15
